Source: Rummagene, which extracts columns of genes from supplementary tables. Genes are given as human symbols even where the study used another organism, and not in the table's order.

Genes (11): SLC7A11, YARS1, PDK4, ANGPTL4, LSS, CXCL10, RPL27, THRSP, SLC22A10, ATF4, HMGCR
Column: 204_2023_Article_3450.nxml--Name
Caption: PFAS-exposed HepaRG cells. To that end, cells were exposed to increasing concentrations of the **1**  Primer sequences used for RT-qPCRForwardANGPTL4ATF4CXCL10HMGCRLSSOAT5PDK4RPL27SLC7A11THRSPYARS1

Paper: PMC10025204
